Paper: PMC11659136
Gene lists read by software from the paper's tables and supplementary files (Rummagene). Names were converted to human gene symbols, whatever the organism studied; row order is not kept.

Column: Table1.docx-0-Label
Genes (18): CD82, POLR3G, NUCLEOLIN, C9, BBS9, C7, CKLF, C4A, POLR3H, C6, C3, C12orf57, TBL1XR1, POLR3F, C2, C5, SUPT20H, PLAC8
